Paper: PMC5552212
Gene lists read by software from the paper's tables and supplementary files (Rummagene). Names were converted to human gene symbols, whatever the organism studied; row order is not kept.

Column: mmc3.xlsx-Supplementary_Table_3-Unnamed_4
Caption: Supplementary Tables 3 and 4
Genes (963): AADAC, AATF, ABCA1, ABCA12, ABCA13, ABCA6, ABCB1, ABCC4, ABHD17C, ABO, ACBD7, ACER2, ACKR3, ACP3, ACSL5, ADAM10, ADAM19, ADAM22, ADAM28, ADAMTS19, ADCY3, ADGRE2, ADGRF1, ADGRF4, ADGRL1, ADH7, ADRA2C, AGR2, AGTPBP1, AHR, AIM2, AIMP2, AKR1B1, AKR1B10, AKR1C3, ALCAM, ALDH1A1, ALDH3B2, ALOX5, ALOXE3, AMOT, ANAPC16, ANK1, ANK2, ANK3, ANKRD1, ANKRD22, ANKRD37, ANLN, ANTXR2, ANXA10, ANXA3, ANXA6, APCDD1, AQP3, AQP5, ARHGDIB, ARL4C, ARSG, ASB4, ASCC1, ASNS, ATF3, ATL2, ATOSA, ATP1B1, ATP2B4, ATP7A, ATP8A2, ATP8B1, AURKB, AXIN2, BAG2, BAMBI, BANK1, BASP1, BBS7, BCAS1, BCL2L15, BCL6, BEST1, BICC1, BIRC5, BLTP3B, BMP2, BMP4, BRCA2, BTBD6, BUB1, C12orf75, C2CD2, C3, C5, CA12, CA9, CABYR, CAD, CADM1, CALB1, CAPN5, CAPN8, CAPNS2, CARD6, CASK, CASP4, CBLB, CBLC, CCDC110, CCDC112, CCDC144A, CCDC190, CCDC80, CCND2, CD22, CD24, CD86, CDC25A, CDC6, CDCA2, CDCA7, CDH1, CDH11, CDH13, CDH6, CDK14, CDKN3, CEACAM1, CEACAM5, CEACAM6, CEACAM7, CEL, CENPO, CENPQ, CEP112, CEP55, CEP76, CERS3, CFAP36, CFAP44, CFAP69, CFH, CFI, CGAS, CHAF1B, CHCHD3, CHD9, CHEK1, CHN1, CHRNA5, CHST11, CITED4, CKAP2L, CLCA2, CLCA4, CLDN1, CLDN8, CLEC2B, CLEC2D, CLIC2, CLSTN2, CMIP, CNN3, CNPY1, CNTNAP3, COBL, COL12A1, COL4A5, COLGALT2, COPRS, CP, CPE, CPM, CPNE8, CPPED1, CPSF3, CRACR2A, CSAG3, CST7, CSTA, CTNNAL1, CTSD, CTSE, CTSH, CTSS, CXCL14, CXCL17, CXCR4, CYB5D1, CYBRD1, CYP2B6, CYP3A5, CYP4F12, CYP4F3, CYP4X1, CYTH3, DACH1, DAGLA, DAPK1, DAPP1, DBF4, DCDC2, DCLK1, DDIT3, DDIT4, DDX60, DDX60L, DEGS1, DEPDC7, DGAT1, DGKA, DHRS11, DHRS2, DHRS3, DHRS9, DIAPH3, DMBT1, DNAH2, DNAJC10, DNAJC22, DNAJC6, DOCK11, DONSON, DPYD, DPYSL3, DSC3, DSCC1, DSG2, DSG3, DTX4, DUOX1, DUOX2, DUSP1, DUSP10, DUSP14, DUSP4, E2F6, EDAR, EDARADD, EDN1, EEF1A2, EFEMP1, EFNA1, EFNB1, EGR1, EHD2, EHF, EIF5A2, ELF3, EMB, EME1, EN2, ENPEP, ENPP4, ENPP5, ENTPD3, EPB41L1, EPB41L4A, EPDR1, EPHA7, ERAP2, ERMP1, ERN2, ERO1B, ERVMER34-1, EXO1, EYA1, EYA2, EYA4, F11R, F13A1, F3, FAIM, FAM111B, FAM114A1, FAM13A, FAM171A1, FAM171B, FAM216A, FAT2, FBN1, FER1L6, FERMT3, FGD5, FGF19, FGF20, FGF9, FGFBP1, FGFR3, FIBCD1, FJX1, FLG, FLRT3, FMO4, FOSB, FOSL1, FOXA1, FOXF2, FRAS1, FRK, FRMD5, FRRS1, FRY, FUT3, FXYD3, FYB1, FYN, FZD3, FZD6, FZD7, GABRG2, GAD1, GAL, GALC, GALNT1, GAREM1, GAS2L3, GATM, GBP2, GBP4, GBP6, GCNT3, GDPD2, GEMIN5, GGH, GIPC2, GJA1, GJB4, GJB5, GJC1, GLB1L2, GLIPR1, GLS2, GLUL, GMFG, GNA15, GNE, GPC3, GPC4, GPR155, GPR63, GPR87, GPRC5B, GPRC5C, GPX2, GREB1L, GRHL2, GRK3, GSAP, GSDMC, GSTM3, GULP1, H2BC9, HABP4, HAL, HAS2, HAS3, HASPIN, HCAR1, HCAR2, HCLS1, HCN2, HDGFL3, HERC3, HERC5, HES7, HEY1, HEY2, HIP1, HLTF, HMMR, HNMT, HORMAD1, HOXA5, HOXA7, HOXB2, HOXB8, HOXB9, HOXD10, HOXD13, HP, HS3ST3B1, HSPA12A, HSPA9, HTRA1, HUNK, ID1, IFI16, IFI44, IFI44L, IFIT3, IFITM1, IFNGR1, IFRD1, IGF2BP1, IGFBP2, IGFBP3, IGFBP6, IGFBP7, IGFL4, IGSF9B, IKZF2, IL10, IL17RD, IL18, IL18R1, IL1A, IL1RAP, IL1RAPL1, IL1RN, IL2RG, IL33, IL33R, IL4R, INAVA, INHBB, IRAK2, IRAK3, IRF6, ISM1, ITGB6, KATNAL1, KBTBD12, KCND3, KCNJ15, KCNJ5, KDM5B, KHDRBS3, KIAA0513, KIAA1549, KIF11, KIF1A, KIF20B, KIZ, KLF6, KLF8, KLF9, KLHL9, KLK1, KLK11, KLK13, KLK6, KLK7, KRABD1, KRT13, KRT23, KRT4, KRTAP3-1, KYNU, L1CAM, LAMB2, LAMB3, LAMP3, LANCL3, LAPTM5, LARGE2, LAT, LATS2, LCP1, LEF1, LGALS1, LGR4, LGR5, LHFPL6, LIF, LIFR, LINGO2, LIPH, LPAR1, LPAR3, LPCAT4, LPXN, LRG1, LRIG3, LRP1, LRRC34, LRRN1, LRRN4, LUZP2, LY6D, LYAR, LYNX1, LYPD2, LYPD3, MACC1, MACROH2A2, MAN1A1, MANSC1, MAP1B, MAP2K6, MAP3K20, MAP3K6, MAP7D2, MARK1, MATCAP2, MCAM, MCM10, MCM6, MCOLN2, MCOLN3, MDFIC, MDK, ME2, MEAK7, MECOM, MEIS1, MELK, MEX3C, MIA2, MICA, MINAR2, MIPOL1, MMD, MME, MMP1, MMP10, MMP12, MMP13, MMP14, MMP28, MMP7, MOSPD1, MPV17L, MSH2, MSLN, MT1A, MT1F, MTAP, MTHFD2, MTSS1, MUC1, MUC16, MUC20, MUC4, MVP, MXRA5, MYADM, MYBL1, MYC, MYEF2, MYH10, MYH14, MYO5A, NBEA, NCAPG, NCAPH, NCKAP5, NCR3LG1, NDC80, NDRG1, NECTIN1, NECTIN3, NECTIN4, NEK3, NELL2, NFKBIZ, NHSL3, NIPAL2, NKD1, NLN, NMT2, NOC3L, NOL10, NOLC1, NRG4, NRN1, NRP1, NSMF, NT5DC3, NT5E, NTN4, NTSR1, NUP88, OAS1, OAS2, OASL, ODC1, ODF2L, OSBPL6, OSMR, OXGR1, P2RY1, P2RY2, P3H2, PADI3, PAIP2B, PALD1, PALMD, PAPPA, PARM1, PASD1, PAX6, PAX7, PBK, PBX1, PCDH7, PCDHB12, PCDHB14, PCDHB16, PCDHB6, PCGF6, PCSK5, PDLIM3, PDLIM4, PDSS1, PECR, PEG10, PGK1, PI3, PIGW, PIK3AP1, PIK3C2B, PIK3C2G, PIK3CG, PIK3R3, PIWIL1, PKN1, PKP1, PLA2G4A, PLA2G7, PLA2R1, PLAGL1, PLAT, PLAU, PLBD1, PLCB1, PLCB4, PLCE1, PLCH2, PLEKHG1, PLEKHH2, PLEKHS1, PLLP, PLOD2, PLXDC2, PLXNA2, PM20D2, PMAIP1, PMP22, PNO1, POF1B, POLR3G, POU2AF3, PPARD, PPARG, PPID, PPP1R15A, PPP4R4, PRELID3A, PRF1, PRIM1, PRKD3, PRMT3, PROM2, PROX1, PRR11, PRSS12, PRSS21, PRSS8, PRXL2A, PSAP, PSAT1, PSG1, PSG11, PSMC3IP, PTAFR, PTCH1, PTGES, PTGS1, PTGS2, PTHLH, PTK2, PTPN13, PTPN22, PTPRB, PTPRF, PTPRQ, PUM3, QPCT, RAB25, RAB27B, RAB38, RAB39A, RAB3B, RAD51AP1, RADX, RAPGEFL1, RARG, RASEF, RASGRP3, RASSF6, RBM47, RBP1, RBP7, RBPMS, REP15, RFLNB, RFX8, RGCC, RGS2, RGS7BP, RHBDL2, RHOB, RIC3, RIMS2, RIN2, RLBP1, RNASEL, RNF125, RNF128, RNF144B, RNF152, RNF183, ROCK2, RPF2, RPL22L1, RPP40, RRAGD, RRM2, RRP12, RRP1B, RTKN, RTKN2, RUBCNL, RUMY4, S100A14, S100A9, SACK1A, SACS, SALL4, SAMD9, SAMHD1, SCEL, SCN5A, SDF2L1, SELENBP1, SELENOI, SEMA3C, SEMA3F, SEMA4B, SERPINB13, SERPINB3, SERPINB5, SERPINE1, SERPINE2, SERPINF1, SERPINI1, SERTAD4, SESTD1, SGCE, SGTB, SH2D4A, SHC3, SHISA2, SHOC1, SIDT1, SIRPB1, SKA3, SKAP1, SLC12A6, SLC15A2, SLC16A4, SLC16A6, SLC16A7, SLC1A3, SLC1A4, SLC20A1, SLC22A3, SLC25A19, SLC26A4, SLC26A9, SLC28A3, SLC29A1, SLC2A12, SLC2A3, SLC37A2, SLC41A2, SLC43A1, SLC44A2, SLC44A3, SLC44A4, SLC44A5, SLC5A12, SLC6A14, SLC7A2, SLC7A5, SLC7A8, SLCO1B1, SLCO1B3, SLFN12, SLFN13, SLITRK6, SLPI, SMAD3, SMC1B, SMCO2, SMIM10, SMPDL3A, SMURF2, SNAI2, SNAP25, SNTB1, SNX10, SNX25, SNX33, SNX7, SORBS1, SOX14, SOX15, SOX2, SOX7, SP140L, SP5, SPAG17, SPAG4, SPC25, SPDEF, SPINK5, SPMIP5, SPP1, SPRR1A, SPRR1B, SPRR3, SPTSSB, SRC, SRD5A3, SRGN, SRPX2, SSBP2, SSH3, ST3GAL1, ST6GALNAC1, ST6GALNAC2, STAMBPL1, STC1, STC2, STEAP1, STEAP2, STOM, STON2, STOX1, STS, STX2, STXBP1, SUSD4, SUV39H2, SYCP2, SYNE3, SYT1, SYTL5, TAF7, TAOK3, TAS2R10, TAS2R13, TAS2R31, TBC1D32, TBX15, TBX18, TBX20, TBX3, TBX6, TCN1, TEAD1, TENM3, TEX15, TFAP2C, TFCP2L1, TFF1, TFPI, TFPI2, THBD, THRB, TIMP3, TJP3, TLCD5, TMC7, TMEM156, TMEM204, TMEM45A, TMEM47, TMEM71, TMOD2, TMPRSS4, TMSB4X, TMT1A, TMT1B, TNC, TNFAIP2, TNFRSF11B, TNFRSF19, TNFRSF21, TNFSF10, TNNI2, TNNT1, TP53INP1, TP63, TRIB2, TRIB3, TRIM31, TRIM4, TRIP13, TRPC1, TRPM4, TRPS1, TRPV4, TSHZ2, TSPAN1, TSPAN3, TTC27, TTK, TTL, TTPA, TUBA1A, TUBB2A, TXNIP, TYMS, ULBP1, UNC5B, UPK3B, USP47, UTP20, VEGFA, VGF, VIM, VSIG1, VSIG2, VSNL1, WASF3, WDR35, WFDC2, WFS1, WIPI1, WNT5A, WNT6, WWC1, XAF1, XKRX, XRCC2, YBEY, YBX2, ZBTB21, ZDHHC2, ZFP28, ZFP30, ZG16B, ZNF100, ZNF165, ZNF185, ZNF264, ZNF334, ZNF367, ZNF429, ZNF430, ZNF436, ZNF470, ZNF518B, ZNF550, ZNF554, ZNF570, ZNF607, ZNF655, ZNF844, ZNF91, ZNRF3
